Paper: PMC11022895
Gene lists read by software from the paper's tables and supplementary files (Rummagene). Names were converted to human gene symbols, whatever the organism studied; row order is not kept.

Column: dmd.121.000442.nxml-TABLE_2-Unnamed_0; dmd.121.000442.nxml-TABLE_4-Unnamed_0
Genes (7): CYP2E1 CYP1A2 CYP2B6 CYP2C9 CYP2D6 CYP3A4 CYP2C19
